Paper: PMC8414575
Source: Rummagene, which extracts columns of genes from supplementary tables. Genes are given as human symbols even where the study used another organism, and not in the table's order.

Column: Data_Sheet_1.docx-3-Genetics
Caption: perspective of the immune status of their children in terms of susceptibility to infections (**Supplementary Table 1**)  Click here for additional data file
Genes (5): KRAS, NF1, PTEN, PTPN11, SHOC2
